Paper: PMC3244561
Source: Rummagene, which extracts columns of genes from supplementary tables. Genes are given as human symbols even where the study used another organism, and not in the table's order.

Column: v1.xml-Table_3-Gene
Genes (6): EGF IL7 PDGFA ITGAV CXCL2 HSP90AA1
